Paper: PMC8121977 (part 2 of 2)
Gene lists read by software from the paper's tables and supplementary files (Rummagene). Names were converted to human gene symbols, whatever the organism studied; row order is not kept.

Column: mmc5.xlsx-Up_in_HSC_vs_MP-Gene
Genes (1045): AAMP, AASS, ABCA6, ABCA8, ABCC9, ABCE1, ABI2, ABI3BP, ACADVL, ACO1, ACSL3, ACTA2, ACTG1, ACTL6A, ACTN1, ACTN4, ADAMTS1, ADAMTS13, ADAMTS2, ADAMTSL2, ADAMTSL3, ADCY3, ADD1, ADGRA2, ADGRL2, ADH1B, ADH1C, ADH5, ADIRF, ADM, AEBP1, AGTR1, AHSG, AKAP12, ALB, ALDH1A1, AMBP, AMMECR1, AMOTL1, AMOTL2, ANGPTL1, ANGPTL2, ANGPTL4, ANGPTL6, ANK3, ANKS1A, ANTXR1, ANXA1, ANXA6, AOC3, AOPEP, APOA1, APOA2, APOC3, APOH, APOL1, APP, ARF4, ARGLU1, ARHGAP10, ARHGAP15, ARHGEF26, ARID5B, ARL13B, ARL3, ASPH, ASPN, ASXL1, ATAD1, ATF3, ATF4, ATRAID, B4GAT1, BAD, BAG2, BAG3, BAMBI, BCAR1, BCHE, BCL6, BDH2, BEX3, BGN, BICC1, BMERB1, BMP1, BMP10, BMP2, BMP5, BMPER, BMPR2, BNIP3L, BOD1, BRD3, BRIX1, BSDC1, BSG, BST1, BST2, BTG1, BTG3, C11orf96, C12orf57, C16orf89, C1QTNF1, C1R, C1S, C1orf198, C1orf21, C3, C5orf15, C5orf24, C7, CAB39L, CALCRL, CALD1, CALM2, CALR, CALU, CAMK2N1, CAPN2, CARHSP1, CAV1, CAV2, CAVIN1, CAVIN3, CBLB, CCBE1, CCDC102B, CCDC146, CCDC3, CCDC71L, CCDC80, CCDC85B, CCL2, CCL21, CCN1, CCN2, CCNI, CCNL1, CCPG1, CCT2, CD151, CD248, CD59, CD81, CD99, CDC37L1, CDC42BPA, CDC42EP1, CDC42EP3, CDC42EP4, CDC42EP5, CDH19, CDH2, CDKN1A, CEBPD, CENPT, CERCAM, CERS2, CFAP298, CFH, CFI, CH25H, CHCHD2, CHIC2, CHID1, CHPF, CHRD, CHST12, CIRBP, CISD1, CITED2, CKAP4, CKB, CLDN11, CLDND1, CLEC11A, CLIC4, CLSTN1, CLU, CNBP, CNKSR3, CNN3, CNOT12, CNPY4, CNTFR, CNTN4, COA7, COL12A1, COL14A1, COL16A1, COL18A1, COL1A1, COL1A2, COL25A1, COL27A1, COL3A1, COL4A1, COL4A2, COL4A4, COL5A1, COL5A2, COL6A1, COL6A2, COL6A3, COLEC10, COLEC11, COPS6, COPS8, COX7A1, COXFA4, COXFA4L2, CPE, CPQ, CREB3L1, CRIM1, CRIP2, CRISPLD2, CRTAP, CRY1, CRYAB, CSF1, CSNK1A1, CSNK1E, CSRNP1, CSRP1, CSRP2, CTNNAL1, CTSF, CTSK, CTSO, CTTN, CXCL12, CXCL14, CYB5A, CYB5R3, CYBRD1, CYGB, CYSTM1, DAAM1, DACT1, DAD1, DAPK3, DBH, DCAF13, DCBLD2, DCN, DDAH1, DDR2, DDX17, DDX21, DDX24, DDX5, DENND2A, DENND2B, DEPP1, DKK3, DLC1, DMD, DNAJA1, DNAJB4, DOK5, DPT, DSE, DSEL, DST, DSTN, DUSP14, DUT, DYNLT1, ECHDC2, ECM1, ECM2, ECRG4, EDNRB, EEF2, EFEMP1, EFEMP2, EFHC1, EGFL7, EGFR, EGR1, EHBP1, EHD2, EID1, EIF3B, EIF4A1, EIF4A2, EIF4H, EIF5A, ELN, EMC4, EMILIN1, EMP1, EMP2, ENAH, ENG, EPAS1, EPHX1, EPS8, ERH, ERLEC1, ERRFI1, ESAM, ETS1, F10, F2R, F3, FAM114A1, FAM180A, FAM229B, FAM3C, FAS, FBLIM1, FBLN1, FBLN2, FBLN5, FBN1, FBXO3, FERMT2, FGF7, FGFR1, FGFR2, FHL1, FHL2, FHL3, FIBIN, FIGN, FILIP1, FILIP1L, FKBP10, FKBP11, FKBP7, FKBP9, FLNA, FLNB, FMOD, FN1, FNDC3B, FOSL1, FOXO3, FRMD6, FRZB, FSTL1, FSTL3, FUS, FXYD1, FXYD6, FZD1, G0S2, GABARAPL2, GADD45A, GADD45B, GAS1, GAS6, GATA6, GCLM, GEM, GFPT1, GFPT2, GGT5, GJA1, GJA4, GLIS3, GLT8D1, GLT8D2, GNA11, GNAI1, GNG11, GNG12, GNL1, GNL3, GOLGB1, GPATCH4, GPC1, GPC3, GPC6, GPM6A, GPX3, GRHPR, GRK5, GSN, GSTA1, GSTM3, GSTM5, GTPBP4, GUCY1A1, GUCY1B1, H2AJ, HAND2, HAS1, HAS2, HAT1, HDGFL3, HES1, HES4, HGF, HHIP, HIC1, HILPDA, HLX, HMCN1, HMGB1, HMGXB4, HMOX2, HNRNPA0, HNRNPAB, HNRNPDL, HNRNPH3, HNRNPK, HOXB2, HP, HS3ST3B1, HSD11B1, HSP90AB1, HSP90B1, HSPA2, HSPA5, HSPB1, HSPB6, HSPG2, HTRA1, ID3, ID4, IFITM1, IFITM2, IFITM3, IFT43, IFT57, IGF2BP2, IGFBP3, IGFBP4, IGFBP5, IGFBP6, IGFBP7, IL11RA, IL1R1, IL32, IL33R, IL6ST, ILK, IMPDH2, INAFM1, INMT, INPP1, INSR, INTS6, IRF1, IRS1, ISCU, ISLR, ISYNA1, ITGA1, ITGA9, ITGAV, ITGB1, ITGBL1, ITIH5, ITM2C, JADE1, JUN, JUNB, KANK1, KANK2, KAZN, KCNE4, KCNJ8, KCTD10, KDELR2, KIAA0040, KIFBP, KLF10, KLF7, KLF9, KRT18, KRT8, LAMA2, LAMB1, LAMB2, LAMC1, LAPTM4A, LAPTM4B, LARP6, LBH, LDB2, LDHA, LDHB, LEPROT, LGALS3BP, LHFPL6, LHX2, LIFR, LIMA1, LIN7A, LMAN1, LMCD1, LMNA, LOXL1, LRAT, LRPAP1, LRRC17, LRRC32, LRRC41, LRRC8A, LRRFIP2, LTBP1, LTBP3, LTBP4, LUC7L3, LUM, LZTS2, MACF1, MAFF, MAGED2, MAGEH1, MALSU1, MAOB, MAP1B, MAP1LC3A, MAP4, MAPRE3, MARCHF6, MARCKSL1, MASP1, MATN2, MBNL2, MBTPS1, MDK, MED22, MED4, MEGF6, MEIS2, MEST, MFAP4, MFGE8, MGP, MICALL2, MIF, MINDY2, MLF1, MLH3, MLLT11, MLXIP, MMP19, MMP2, MMP23B, MOK, MORF4L1, MORF4L2, MOSMO, MPHOSPH10, MPRIP, MPZL1, MRFAP1, MRPL32, MSC, MSI2, MSRB3, MT1A, MT1E, MT1F, MT1M, MT1X, MT2A, MTARC2, MTUS1, MUS81, MXRA5, MXRA7, MXRA8, MYADM, MYC, MYH10, MYH9, MYL12A, MYL12B, MYL9, MYLK, MYO10, MYO1B, MYO1C, MYO6, NAA25, NASP, NBL1, NCALD, NCKAP1, NDN, NDRG2, NDUFB9, NDUFS5, NEURL1B, NEXN, NF1, NFASC, NFATC1, NFATC2, NFIA, NFIB, NFIC, NFKBIA, NGFR, NHERF2, NID1, NID2, NIFK, NIP7, NNMT, NOC2L, NOLC1, NOP16, NOP56, NOP58, NOTCH1, NPDC1, NPR3, NPTN, NPY1R, NR1H4, NR2F1, NR2F2, NR4A1, NTF3, NTRK2, NUCB1, NUCB2, NUCKS1, NUCLEOLIN, NUDT4, NUPR1, NXT1, OAT, OGN, OLFML1, OLFML3, OPTN, OSMR, P3H2, P4HA2, P4HTM, PAG1, PAK1IP1, PALLD, PAM, PAMR1, PARD3, PARVA, PAWR, PBX1, PBXIP1, PCDH9, PCGF2, PCOLCE, PCSK5, PCSK7, PCYOX1, PDCD5, PDE1A, PDE3A, PDGFRA, PDGFRB, PDIA3, PDLIM1, PDLIM3, PDLIM4, PDLIM5, PDLIM7, PEBP1, PEG3, PELO, PER2, PFDN2, PFN2, PGF, PGM3, PGRMC1, PGRMC2, PHAX, PHF14, PHLDA1, PHLDB1, PHPT1, PHYHD1, PIM3, PITPNB, PKIG, PLAC9, PLAGL1, PLAT, PLEKHA5, PLEKHH2, PLOD1, PLOD2, PLPP1, PLPP3, PLS3, PLSCR4, PMP22, PNISR, PNMA1, PNN, PNO1, PNRC1, PODN, POLR1C, POSTN, PPFIBP1, PPIB, PPIC, PPIL4, PPP1R12B, PPP1R14A, PPP1R15A, PPP2CB, PRAF2, PRDX2, PRDX4, PRDX6, PRELP, PRICKLE2, PRKAR2B, PRKG1, PRMT1, PROCR, PROS1, PRSS23, PSIP1, PSMB5, PSMD12, PTEN, PTGDS, PTGER2, PTGIR, PTGIS, PTGR1, PTH1R, PTK2, PTMS, PTN, PTPRG, PTPRK, PTPRN2, PTRH2, PUF60, PUM3, PXDN, QSOX1, RAB2A, RABAC1, RAI14, RAMP1, RAN, RAPGEF5, RARRES2, RBFOX2, RBM39, RBMS1, RBMS3, RBMX, RBP1, RBP4, RBPMS, RCN1, RCN2, RCN3, RECK, RELL1, RELN, RERE, RERG, REXO2, RFX2, RGS16, RGS4, RGS5, RHOB, RHOC, RHOU, RIPOR3, RND3, RNF139, RNF150, ROCK2, RORA, RPF2, RPL3, RPL7L1, RPS7, RRAGA, RRAS, RRAS2, RRBP1, RRS1, RSL24D1, RSPO3, RTL8A, RTL8C, RTN4, S100A13, S100A16, S100A6, S1PR2, S1PR3, SAMD11, SAMD4A, SBDS, SCARA5, SCPEP1, SDC4, SDF2, SDF4, SEC31A, SEC62, SEC63, SELENBP1, SELENOF, SELENOM, SELENOS, SELENOW, SEMA5A, SEPTIN10, SEPTIN11, SEPTIN4, SEPTIN7, SERPINE1, SERPINE2, SERPINF1, SERPING1, SERPINH1, SERTAD1, SFPQ, SFRP1, SGCA, SGCB, SGCD, SGCE, SIDT2, SIRAL2, SIVA1, SKI, SKP1, SLC16A1, SLC1A5, SLC25A4, SLC35B2, SLC37A3, SLC38A2, SLC39A13, SLC39A14, SLC39A7, SLC44A1, SLCO3A1, SLIT3, SMARCA1, SMIM3, SMTN, SNAI2, SNRPN, SOCS1, SOCS2, SOCS3, SOD1, SOD3, SON, SORBS1, SOWAHC, SOX4, SPARC, SPARCL1, SPART, SPATS2L, SPCS2, SPHK1, SPON1, SPON2, SPRY1, SPRY2, SPRY4, SPSB1, SPTBN1, SPTSSA, SQSTM1, SRI, SRM, SRPX, SRPX2, SRRM2, SRSF10, SRSF11, SRSF2, SRSF3, SRSF5, SRSF7, SSBP3, SSPN, SSR2, SSTR2, ST3GAL4, ST6GAL2, STAT3, STEAP2, STEAP4, STING1, STOM, SUN1, SURF4, SVEP1, SYDE1, SYNE1, SYNGR1, SYNJ2, SYNPO2, SYPL1, SYT1, SYTL2, TAGLN, TAGLN2, TANC1, TAX1BP3, TBXA2R, TCEAL1, TCEAL4, TCEAL7, TCEAL9, TCF21, TCIM, TEAD1, TEAD3, TEAD4, TFG, TFPI, TFPI2, TGFB1I1, TGFBR3, THBS1, THBS2, THY1, TIMP1, TIMP3, TINAGL1, TJP1, TLCD4, TM2D1, TM4SF1, TMED2, TMED9, TMEM100, TMEM165, TMEM176A, TMEM176B, TMEM204, TMEM263, TMEM43, TMEM45A, TMEM47, TMEM59, TMEM9, TMEM98, TMX4, TNFRSF11B, TNFRSF12A, TNFRSF1A, TNIP2, TNS1, TNS2, TNXB, TOP1, TOPORS, TP53I13, TP53RK, TPM1, TPM2, TPM4, TPPP3, TPST1, TRAM2, TRAPPC2B, TRIB2, TRIM56, TRIP10, TRIP6, TRMT10C, TSC22D1, TSC22D2, TSC22D3, TSHZ2, TSLP, TSPAN4, TSPYL2, TTR, TUBA1A, TUBB2A, TUBB4B, TUBB6, TUBE1, TUSC1, TUSC3, TWIST2, TWSG1, UACA, UAP1, UBA2, UBALD1, UBB, UBC, UGCG, UGDH, UGP2, UPF3A, USP10, USP11, USP53, UTP11, VAMP2, VASN, VCL, VEGFC, VIM, VIPR1, VKORC1, VMP1, WASL, WDR43, WDR74, WEE1, WFDC1, WLS, WWTR1, XBP1, XRCC6, YAF2, YAP1, YBX3, YIPF3, YWHAQ, ZBTB16, ZBTB20, ZBTB38, ZFP36, ZFP36L2, ZFYVE21, ZNF22, ZNF428, ZSCAN18

Column: mmc5.xlsx-Up_in_HSC_vs_LP-Gene
Genes (1254): A2M, AAMDC, AASS, ABCA1, ABCA6, ABCA8, ABCC9, ABCE1, ABHD5, ABI2, ABI3BP, ACADVL, ACO1, ACSL3, ACTA2, ACTG1, ACTN1, ACTN4, ADAM9, ADAMTS1, ADAMTS13, ADAMTS2, ADAMTSL2, ADAMTSL3, ADCY3, ADD1, ADGRA2, ADGRL2, ADH1B, ADH5, ADI1, ADIRF, ADM, AEBP1, AGTR1, AHCYL1, AHI1, AHNAK, AHR, AHSG, AK3, AKAP12, ALDH1A1, ALDH2, AMMECR1, AMOTL1, AMOTL2, ANGPTL1, ANGPTL2, ANGPTL4, ANGPTL6, ANK3, ANKS1A, ANTXR1, ANTXR2, ANXA1, ANXA2, ANXA5, ANXA7, AOC3, AOPEP, AP2M1, APLP2, APOA1, APOA2, APOC1, APOC3, APOE, APOL1, APP, ARF4, ARHGAP10, ARHGAP15, ARHGAP5, ARHGEF12, ARHGEF26, ARID5B, ARL13B, ARL2, ARL3, ARMCX1, ARMCX2, ARRDC3, ASAH1, ASAP1, ASPH, ASPN, ATF3, ATF4, ATP1A1, ATP1B1, ATP5MK, ATP6AP2, ATRAID, AXL, B4GALT5, B4GAT1, BACE2, BAG3, BAIAP2, BAMBI, BATF3, BCAR1, BCHE, BCL6, BDH2, BEX3, BGN, BHLHE40, BICC1, BMERB1, BMP1, BMP10, BMP2, BMP5, BMPER, BMPR2, BNIP3L, BOD1, BRI3, BRIX1, BSG, BST1, BST2, BTG3, C11orf96, C12orf57, C16orf89, C1QTNF1, C1R, C1S, C1orf198, C1orf21, C2, C3, C5orf15, C5orf24, C7, CAB39L, CALCRL, CALD1, CALM2, CALR, CALU, CAMK2N1, CAPZA2, CAV1, CAV2, CAVIN1, CAVIN3, CCBE1, CCDC102B, CCDC146, CCDC3, CCDC71L, CCDC80, CCDC85B, CCL2, CCL21, CCN1, CCN2, CCNI, CCPG1, CCT2, CD14, CD151, CD164, CD248, CD302, CD59, CD63, CD74, CD81, CD99, CDC37L1, CDC42BPA, CDC42EP1, CDC42EP3, CDC42EP4, CDC42EP5, CDC50A, CDH19, CDH2, CDK4, CDKN1A, CDKN1C, CEBPB, CEBPD, CERCAM, CERS2, CFD, CFH, CFI, CH25H, CHIC2, CHID1, CHMP5, CHRD, CHSY1, CIMAP1B, CIRBP, CISD1, CITED2, CKB, CLDN11, CLEC11A, CLIC4, CLN5, CLSTN1, CLTA, CLTB, CLU, CNBP, CNIH4, CNKSR3, CNN3, CNOT12, CNPY4, CNRIP1, CNTFR, CNTN4, COA7, COL12A1, COL14A1, COL16A1, COL18A1, COL1A1, COL1A2, COL25A1, COL27A1, COL3A1, COL4A1, COL4A2, COL4A4, COL5A1, COL5A2, COL6A1, COL6A2, COL6A3, COLEC10, COLEC11, COMT, COPRS, COPS6, COPS8, COQ10B, CORO1C, COX7A1, COX7A2, COXFA4, COXFA4L2, CPE, CPED1, CPNE8, CPQ, CREB3L1, CREB5, CREG1, CRIM1, CRIP2, CRISPLD2, CRK, CRTAP, CRY1, CRYAB, CSF1, CSNK1A1, CSNK1E, CSRNP1, CSRP1, CSRP2, CST3, CTDSP1, CTNNA1, CTNNAL1, CTNND1, CTSA, CTSC, CTSD, CTSF, CTSK, CTSL, CTSO, CTTN, CXCL12, CXCL14, CYB5R3, CYBRD1, CYC1, CYGB, CYSTM1, DAAM1, DAB2, DACT1, DAPK3, DBH, DCBLD2, DCN, DDAH1, DDAH2, DDIT3, DDR2, DDX17, DDX21, DDX24, DDX5, DEGS1, DENND2A, DENND2B, DEPP1, DHRS3, DIMT1, DKK3, DLC1, DMD, DNAJA1, DNAJB4, DNAJB6, DNASE1L3, DOCK7, DOK5, DPT, DPYSL2, DRAM1, DSE, DSEL, DST, DSTN, DUSP14, DUSP3, DUSP6, DYNC1I2, DYNC1LI2, DYNLL1, DYNLT1, DYNLT3, ECHDC2, ECM1, ECM2, ECRG4, EDNRB, EEA1, EFEMP1, EFEMP2, EGFL7, EGFR, EGR1, EHBP1, EHD2, EI24, EID1, EIF1B, EIF4A1, EIF4A2, EIF4A3, EIF5, ELN, ELOC, EMC2, EMC7, EMILIN1, EMP1, EMP2, ENAH, ENDOD1, ENG, ENY2, EPAS1, EPB41L2, EPHX1, EPS8, ERCC1, ERH, ERRFI1, ESAM, ESD, ESF1, ETF1, ETS2, EVA1B, EVI5, EXT1, F10, F2R, F3, FAM114A1, FAM13A, FAM180A, FAM20C, FAM229B, FAM3C, FARP1, FBLIM1, FBLN1, FBLN2, FBLN5, FBN1, FCGRT, FERMT2, FEZ1, FEZ2, FGF7, FGFR1, FGFR2, FGL2, FHL1, FHL2, FHL3, FIBIN, FIGN, FILIP1, FILIP1L, FKBP10, FKBP7, FKBP9, FLNA, FLNB, FLOT1, FMOD, FN1, FNDC3B, FOS, FOSL1, FOXO3, FRMD4A, FRMD6, FRZB, FSTL1, FSTL3, FTH1, FTL, FUS, FXYD1, FXYD6, FZD1, G0S2, GAA, GABARAPL2, GADD45A, GADD45B, GAS1, GAS6, GATA6, GCLM, GEM, GET1, GFPT1, GFPT2, GGT5, GINM1, GJA1, GJA4, GLIS3, GLT8D2, GLUL, GNA11, GNAI1, GNB4, GNG11, GNG12, GOLIM4, GPC1, GPC3, GPC6, GPM6A, GPNMB, GPX3, GRHPR, GRINA, GRK5, GRN, GSN, GSTM3, GSTM5, GSTO1, GTPBP4, GUCY1A1, GUCY1B1, H1-0, H2AJ, H3-3B, HAND2, HAS1, HAS2, HAT1, HDAC2, HDGFL3, HEBP1, HES1, HES4, HEXB, HGF, HHIP, HIC1, HIF1A, HILPDA, HLA-DMA, HLA-DPA1, HLA-DPB1, HLA-DRA, HLA-DRB1, HLA-DRB5, HLX, HMCN1, HMGXB4, HMOX2, HNMT, HNRNPA0, HNRNPAB, HNRNPDL, HNRNPH2, HNRNPH3, HNRNPK, HNRNPU, HS3ST3B1, HSBP1, HSD11B1, HSD17B12, HSP90AB1, HSP90B1, HSPA1A, HSPA2, HSPA5, HSPB1, HSPB6, HSPE1, HSPG2, HTRA1, HYAL2, ICAM1, ID1, ID2, ID3, ID4, IER3, IFI27, IFI6, IFITM1, IFITM2, IFITM3, IFNGR1, IFT43, IGF2BP2, IGFBP3, IGFBP4, IGFBP5, IGFBP6, IGFBP7, IL11RA, IL13RA1, IL17RC, IL1R1, IL33R, IL6ST, ILK, IMPDH2, INAFM1, INMT, INPP1, INSR, IRS1, ISLR, ISYNA1, ITGA1, ITGA9, ITGAV, ITGB1, ITGBL1, ITIH5, ITM2B, ITM2C, ITPRID2, JADE1, JDP2, JUN, JUNB, JUND, KANK1, KANK2, KAZN, KCNE4, KCNJ8, KCTD10, KCTD12, KDM6B, KDSR, KIFBP, KLF10, KLF4, KLF7, KLF9, KRT18, KRT8, KTN1, LAMA2, LAMB1, LAMB2, LAMC1, LAMP1, LAMP2, LAPTM4A, LAPTM4B, LARP6, LATS2, LDB2, LDHA, LEPROT, LGALS1, LGALS3, LGALS3BP, LHFPL6, LHX2, LIFR, LIMA1, LIMS1, LIN7A, LITAF, LMCD1, LMNA, LOXL1, LPP, LRAT, LRP1, LRPAP1, LRRC17, LRRC32, LRRC41, LRRFIP2, LTBP1, LTBP3, LTBP4, LUC7L, LUM, LZTS2, MACF1, MAFF, MAGED2, MALSU1, MAOB, MAP1B, MAP1LC3A, MAP3K20, MAP4, MAP4K5, MAP7D1, MARCHF5, MARCHF6, MARCKS, MARCKSL1, MASP1, MAT2A, MATN2, MBNL2, MDK, MED13L, MED22, MED4, MEGF6, MEIS2, MEST, MFAP4, MFGE8, MGP, MGST3, MICALL2, MIDEAS, MIF, MINDY2, MLF1, MLH3, MLLT11, MLXIP, MMP14, MMP19, MMP2, MMP23B, MOK, MORF4L1, MORF4L2, MOSMO, MPZL1, MRAS, MRFAP1, MRPL32, MSC, MSRB2, MSRB3, MT1A, MT1E, MT1F, MT1G, MT1M, MT1X, MT2A, MTARC2, MTCH1, MTUS1, MXRA5, MXRA7, MXRA8, MYADM, MYC, MYH10, MYH9, MYL12A, MYL12B, MYL6, MYL9, MYLK, MYO10, MYO1B, MYO1C, MYO6, NAA25, NAAA, NAMPT, NBL1, NCKAP1, NDFIP1, NDFIP2, NDN, NDRG2, NDUFA11, NDUFAF3, NDUFB9, NDUFS4, NDUFS5, NECTIN2, NENF, NEURL1B, NEXN, NF1, NFASC, NFATC1, NFATC2, NFE2L2, NFIA, NFIB, NFIC, NFKBIA, NGFR, NHERF2, NIBAN2, NID1, NID2, NIFK, NIP7, NME3, NNMT, NOP16, NOP56, NOTCH1, NPC2, NPDC1, NPR3, NPTN, NPY1R, NR1H4, NR2F1, NR2F2, NR4A1, NRIP1, NRP1, NRP2, NTF3, NTRK2, NUCB1, NUCKS1, NUDC, NUPR1, NXT1, OAT, OAZ2, OGN, OLFML1, OLFML3, OS9, OSBPL1A, OSMR, P3H2, P4HA2, PAG1, PAK1IP1, PALLD, PAM, PAMR1, PARD3, PARVA, PAWR, PBX1, PCDH9, PCGF2, PCOLCE, PCSK5, PCYOX1, PDCD5, PDE1A, PDE3A, PDGFRA, PDGFRB, PDIA3, PDK4, PDLIM1, PDLIM3, PDLIM4, PDLIM5, PDLIM7, PEA15, PEBP1, PEG3, PELO, PER2, PFDN2, PFN2, PGF, PGM3, PGRMC1, PGRMC2, PHACTR2, PHC2, PHF14, PHLDA1, PHLDB1, PHYHD1, PICALM, PIM3, PKIG, PLAC9, PLAGL1, PLAT, PLAU, PLAUR, PLD3, PLEKHA3, PLEKHA5, PLEKHH2, PLIN3, PLK3, PLOD1, PLOD2, PLPP1, PLPP3, PLS3, PLSCR1, PLSCR4, PLTP, PLXDC2, PLXNB2, PMP22, PNMA1, PNO1, PNRC1, PODN, POLR1C, POLR2L, POMP, POSTN, PPFIBP1, PPIB, PPIC, PPIL4, PPP1CB, PPP1R12B, PPP1R14A, PPP1R15A, PPP2CB, PRCP, PRDX1, PRDX6, PRELP, PRICKLE2, PRKAR1A, PRKAR2B, PRKG1, PRNP, PROCR, PROS1, PRSS23, PRXL2A, PSAP, PSMB5, PSMD12, PTEN, PTGDS, PTGIR, PTGIS, PTH1R, PTK2, PTMS, PTN, PTPN12, PTPRG, PTPRK, PTPRN2, PTRH2, PTTG1IP, PURB, PXDC1, PXDN, QSOX1, RAB13, RAB18, RAB1A, RAB2A, RAB31, RAB32, RAB34, RAB5A, RAB7A, RAC1, RAI14, RAMP1, RAPGEF5, RAPH1, RARA, RARRES2, RASGEF1B, RBFOX2, RBMS1, RBMS3, RBP1, RBP4, RBPMS, RCN1, RCN3, RDX, RECK, RELL1, RELN, RERE, RERG, REXO2, RFX2, RGS16, RGS2, RGS4, RGS5, RHEB, RHOB, RHOBTB3, RHOC, RHOU, RIPOR3, RND3, RNF11, RNF146, RNF150, RNH1, ROBO1, ROCK2, RPF2, RRAGA, RRAS, RRBP1, RRS1, RSPO3, RTL8A, RTL8C, RTN2, RTN4, RUFY3, S100A10, S100A11, S100A13, S100A16, S100A6, S1PR2, S1PR3, SAMD11, SAMD4A, SBDS, SBF2, SCARA5, SCML1, SCPEP1, SDC2, SDC3, SDC4, SDCBP, SDCCAG8, SEC31A, SEC62, SEC63, SELENBP1, SELENOF, SELENOM, SELENOP, SELENOS, SELENOW, SEMA5A, SENP6, SEPTIN10, SEPTIN11, SEPTIN4, SEPTIN7, SERINC1, SERINC3, SERPINB6, SERPINE1, SERPINE2, SERPINF1, SERPING1, SERPINH1, SERTAD1, SFRP1, SFXN5, SGCA, SGCB, SGCD, SGCE, SGK1, SH3BGRL, SIDT2, SIRAL2, SIVA1, SKI, SKIL, SKP1, SLC17A5, SLC19A2, SLC1A5, SLC35F6, SLC37A3, SLC38A2, SLC39A13, SLC39A14, SLC40A1, SLC66A2, SLCO3A1, SLIRP, SLIT3, SMARCA1, SMARCD3, SMIM3, SMPDL3A, SMTN, SNAI2, SNCA, SNRPN, SNX9, SOCS1, SOCS2, SOCS3, SOD1, SOD2, SOD3, SON, SORBS1, SORBS3, SOWAHC, SOX4, SPAG9, SPARC, SPARCL1, SPART, SPATS2L, SPHK1, SPINT2, SPON2, SPRED1, SPRY1, SPRY2, SPRY4, SPRYD7, SPSB1, SPTBN1, SPTSSA, SQSTM1, SRI, SRP14, SRPX, SRPX2, SRRM2, SRSF10, SRSF5, SRSF7, SSB, SSPN, SSTR2, ST3GAL4, ST6GAL2, STAT3, STEAP2, STEAP4, STING1, STK3, STOM, STX12, SVEP1, SYDE1, SYNGR1, SYNPO2, SYPL1, SYT1, SYTL2, TACC1, TAGLN, TAGLN2, TANC1, TAX1BP3, TBXA2R, TCEAL1, TCEAL3, TCEAL4, TCEAL7, TCEAL9, TCF21, TCF4, TCIM, TEAD1, TEAD3, TEAD4, TENT5A, TFG, TFPI, TFPI2, TGFB1I1, TGFBI, TGFBR2, TGFBR3, TGIF1, THBD, THBS1, THBS2, THY1, TIMP1, TIMP2, TIMP3, TINAGL1, TJP1, TLCD4, TLR4, TM2D1, TM2D2, TM4SF1, TMBIM1, TMBIM4, TMBIM6, TMED2, TMED7, TMEM100, TMEM115, TMEM14C, TMEM165, TMEM176A, TMEM176B, TMEM204, TMEM255B, TMEM43, TMEM47, TMEM51, TMEM59, TMEM70, TMEM9, TMEM98, TMT1A, TNFAIP2, TNFRSF11B, TNFRSF12A, TNFRSF1A, TNFRSF21, TNFSF12, TNS1, TNS2, TNS3, TNXB, TOP1, TOR1AIP1, TP53I13, TP53RK, TPI1, TPM1, TPM2, TPM4, TPPP3, TPST1, TRAM2, TRAPPC2B, TRIOBP, TRIP10, TRIP6, TRMT10C, TSC22D1, TSC22D2, TSHZ2, TSLP, TSPAN3, TSPAN4, TSPAN6, TSPYL1, TSPYL2, TTR, TUBA1A, TUBB4B, TUBB6, TUBE1, TUSC1, TUSC3, TWIST2, TWSG1, TYROBP, UACA, UBALD1, UBB, UBC, UBE2B, UBE2E2, UGCG, UGDH, UGP2, UPP1, UQCRQ, USP10, USP53, UTP11, UTP3, VAMP2, VAMP3, VAPA, VASN, VCAM1, VCAN, VCL, VDAC2, VEGFC, VIM, VIPR1, VKORC1, VMP1, WASL, WBP4, WDR43, WFDC1, WLS, WSB1, WWTR1, YAP1, YBX3, YIPF6, YWHAE, YWHAG, YWHAH, YWHAQ, ZBTB16, ZBTB20, ZFAND5, ZFP36, ZFP36L1, ZFYVE21, ZHX1, ZNF503, ZNF703, ZSCAN18, ZYX

Column: mmc6.xls-Up_in_HSC1_vs_HSC2-Gene
Genes (193): ACTG1, AEBP1, ALDH1A3, ANXA1, ANXA2, ANXA5, ARHGEF26, ARID5B, C11orf96, C16orf89, C1S, C7, CAPN2, CAVIN1, CCDC80, CCL2, CCN1, CCND2, CCNL1, CCT2, CD44, CDKN1A, CEBPB, CEBPZ, CFD, CFH, CH25H, CNN1, COL15A1, COL1A1, COL1A2, COL4A4, COL6A2, CPE, CXXC5, DAB2, DCAF13, DDX21, DDX5, DNAJA1, DOK5, DPT, DUSP1, EEF1A1, EEF2, EFEMP1, EGR1, EIF3L, EIF4A1, ELN, EMP1, ERRFI1, FAS, FBLN1, FBLN5, FGF7, FIBIN, FN1, FOS, FOSL1, FRZB, GADD45A, GEM, GFPT2, GLUL, GNL3, GPC3, GPNMB, GSN, GSTM5, GTPBP4, HAS1, HAS2, HMGA1, HSP90AB1, HSPA5, HSPA8, IMPDH2, ITGBL1, JUNB, KCTD12, LDHA, LGALS3, LHFPL6, LMCD1, LMNA, LOXL1, LRRC32, LUM, MAP2K3, MATN2, MCL1, MFAP4, MFGE8, MGAT4C, MGP, MMP19, MMP2, MRTO4, MSC, MYC, NABP1, NBL1, NFASC, NFATC2, NNMT, NOPCHAP1, NPM1, NTRK2, OGN, PA2G4, PCOLCE, PDGFRL, PDLIM4, PIM1, PLAUR, PLK3, PLP2, PLTP, PMP22, PODN, PTGDS, PTGER2, RACK1, RAN, RGCC, RGS16, RPL10A, RPL12, RPL14, RPL32, RPL35A, RPL4, RPL5, RPL7, RPLP0, RPS12, RPS13, RPS15, RPS15A, RPS18, RPS19, RPS2, RPS23, RPS4X, RPS5, RPS8, RRP1, RRS1, RSL1D1, S100A6, S1PR2, SCN7A, SDC2, SELENOP, SEMA3C, SERPINE1, SERPINF1, SFPQ, SLIT3, SMOC2, SOCS3, SOD3, SPARCL1, SPHK1, SPON1, SPON2, SPSB1, SRM, SRPX, SRSF7, SSPN, STEAP2, TENT5A, THBS1, THY1, TIMP1, TMSB4X, TNFRSF12A, TPM2, TUBA1B, TUBB6, TWIST2, UAP1, UGDH, VASN, VCAN, VGLL3, VIM, WDR74, YBX1, YBX3, ZFP36

Column: mmc6.xls-Up_in_HSC2_vs_HSC1-Gene
Genes (147): ACTN4, ADAMTS13, ADAMTS2, ADD1, AGTR1, ANGPTL6, ANKS1A, APP, ASPN, ATP5MC2, B2M, BEX3, BGN, BMP1, BMP10, BMPER, C1QTNF1, CALD1, CALM2, CARD16, CARHSP1, CAV2, CCDC3, CD74, CD99, CIRBP, CITED2, CLEC11A, COL25A1, COLEC10, COLEC11, COX5B, COXFA4, CSRP1, CTSD, CXCL12, CXCL14, CYBA, DAAM1, DBH, DCN, DMD, ECM1, EDNRB, EPAS1, EPHX1, EPS8, ESAM, FCGRT, FGFR2, FILIP1, FILIP1L, GDE1, GGT5, GJA4, GMFG, GPM6A, GPR183, GPX3, GRK5, H3-3A, HGF, HHIP, HLA-A, HLA-B, HLA-C, HLA-DPA1, HLA-DPB1, HLA-DQB1, HLA-DRA, HLA-DRB1, HLA-DRB5, HMOX2, ID3, IGFBP3, ITGA1, ITGA9, ITM2B, ITM2C, KAZN, KCNJ8, KRT18, LIFR, LRAT, MAP1LC3A, MARCKS, MASP1, MT-CO2, MT1E, MT1F, MT1M, MYL9, NDUFB1, NGFR, NICOL1, NID1, NR1H4, NR2F1, NTF3, NUPR1, OLFML3, PAG1, PDK4, PDLIM1, PGF, PLEKHH2, PLPP1, POSTN, PROCR, PTH1R, PXDN, RAMP1, RBP1, RBPMS, RELN, RGS5, RHOB, RIPOR3, RSPO3, SAMD11, SELENOM, SEMA5A, SEPTIN4, SLC35F6, SMTN, SPATS2L, SSTR2, ST6GAL2, STEAP4, STOM, SYT1, TBXA2R, TFPI, THBD, TLCD4, TLR4, TMED10, TMEM100, TMEM204, TMEM255B, TMEM47, TMEM59, TMX4, TNFRSF11B, TYROBP, VAMP2, VIPR1

Column: mmc3.xlsx-Up_in_HEP_PC_vs_HEP_PP-Gene
Genes (60): ACSM2B, ACTB, ADH1C, ADIRF, ALAS1, ALDH2, AQP9, B2M, CCND1, CD14, CD24, CD63, CD74, CEBPD, CES2, CLDN3, CLU, CST3, CSTB, CXCL10, CYB5A, CYP1A2, CYP2E1, CYP3A4, CYP3A5, DNAAF1, DUSP1, FGGY, FTH1, GDF15, GLUL, HLA-A, HLA-B, HLA-C, HPD, HSPB1, IFI27, IFI6, IGFBP2, ITM2B, JUN, JUNB, KLF6, LEAP2, MDK, PDLIM1, PLIN2, PRAP1, RAMP1, RASD1, RHOB, SLCO1B3, SPP2, SULT2A1, TM4SF4, TMSB4X, TNFRSF12A, TPM1, TSKU, TXNIP

Column: mmc3.xlsx-Up_in_HEP_PP_vs_HEP_PC-Gene
Genes (24): ALB, ALDOB, ASS1, CRP, CYP2A6, CYP2A7, CYP3A7, DEFB1, FGB, FGL1, FST, HAL, HAMP, HP, HPGD, IGF1, IL1RN, NNMT, PLA2G2A, SDS, SERPINE1, TF, TIMP1, TTR
